Source: Rummagene, which extracts columns of genes from supplementary tables. Genes are given as human symbols even where the study used another organism, and not in the table's order.

Genes (9): CCND1, IRF1, PTTG1, WDHD1, PTEN, UHRF1, NUAK1, ALDOA, MORC2
Column: v1.xml-Table_1-Target

Genes (8): TRAF3, EZH2, COL6A3, USF1, SOX4, BCL9, TLR4, ABCA1
Column: v1.xml-Table_2-Secondary_target

Paper: PMC7129482
